Paper: PMC11512683 (part 1 of 2)
Source: Rummagene, which extracts columns of genes from supplementary tables. Genes are given as human symbols even where the study used another organism, and not in the table's order.

Column: mmc3.xlsx-Table_S2a-Table_S2a_Coverage_of_targeted_sequencing_panel_Where_hotspots_only_were_covered_the_hg38_coordinates_are_shown; mmc3.xlsx-Table_S2a-Unnamed_1
Genes (97): PRPF8 ETV6 CEBPA STAG1 GATA1 WAPL KRAS EP300 CBLB PRDM1 NOTCH1 SMG1 GNAS KMT2E SF3A1 PIGA RIT1 CSF1R CREBBP JAK2 KIT MTA2 ZRSR2 KMT2D FLT3 LUC7L2 PDGFRA RAD21 EZH2 PTEN SETD2 DDX3X PTPRF TP53 BCORL1 BRCC3 DHX15 CSF3R SRSF2 PRPF40B TET2 RUNX1 NPM1 PHF6 KMT2C GATA2 SMC3 ASXL2 CDKN2A CTCF HNRNPK SMC1A MYD88 NRAS NIPBL SH2B3 WT1 SETBP1 ATM MYC MED12 STAT5B RB1 CBL HRAS KDM5A IDH2 MPL FBXW7 CUX1 BRINP3 SF1 BCOR ATRX IKZF1 SETDB1 STAG2 KANSL1 SF3B1 PPM1D U2AF1 IDH1 PTPN11 U2AF2 JAK3 KMT2A PDS5B STAT3 CALR KDM6A DNMT3A MAU2 NF1 BRAF GNB1 SUZ12 ASXL1

Column: mmc3.xlsx-Table_S2b-Unnamed_1
Genes (41): STAG2 KDM6A MTA2 DNMT3A CBL KMT2E KRAS EP300 NF1 BRAF GNB1 SMC1A SMG1 SF3B1 ETV6 GATA2 JAK2 PTPN11 KMT2D CEBPA PRPF8 SETD2 KMT2A CSF3R BRCC3 SH2B3 ATRX PPM1D IDH2 KMT2C GNAS BCORL1 SMC3 ATM PTPRF SF1 TET2 NOTCH1 TP53 STAT5B ASXL1

Column: mmc4.xlsx-Table_S3-Unnamed_6; mmc5.xlsx-Table_S4b-Unnamed_1; mmc5.xlsx-Table_S4c-Unnamed_1
Genes (5): ATM TET2 SF3B1 BCORL1 DNMT3A

Column: mmc6.xlsx-Sheet1-Unnamed_2
Genes (18): ANXA1 FIGN LAPTM5 NEDD4L SLC25A5 PADI4 NBL1 JCHAIN ARF6 CA1 AREG MPO CD34 ASPM CLEC14A SCARA3 CLC GP1BB

Column: mmc6.xlsx-Sheet1-Unnamed_3
Genes (18): SRSF3 RNASE2 ZFPM2 CPA3 AURKB HBB ARL4A DUSP10 AKAP12 JUNB BAALC JARID2 GASK1B DNTT PLEK ID3 ORM1 CD34

Column: mmc6.xlsx-Sheet1-Unnamed_4
Genes (17): KIF4A RPL11 LMNA CPA3 ATP8B4 ITGA2B EPX TAMALIN ARL5A MFAP4 NUCLEOLIN MAST4 ZFP36 EMCN GPR35 CLDN10 CD79A

Column: mmc6.xlsx-Sheet1-Unnamed_5
Genes (17): PRR16 ATF3 SH3BGRL3 C1QTNF4 USP3 LTB CDH4 ID1 CD36 CDK6 HLF PELI1 MPEG1 MAD2L1 KLF2 NUCB2 FCER1A

Column: mmc6.xlsx-Sheet1-Unnamed_6
Genes (19): BLVRB PRSS57 TXNDC17 UBXN11 GATA2 CD52 AVP GRB2 ACTB THY1 LGALS1 SPINK2 CD69 KCNE5 STMN1 CLEC14A MS4A1 NR4A2 AREG

Column: mmc6.xlsx-Sheet1-Unnamed_7
Genes (20): NPR3 SELP AVP ADCYAP1 XRCC5 BAALC ZEB2 JUN VPREB1 TENT5A MECOM APOE CD4 PCNA DLK1 MAP3K8 B2M HSPA5 USP3 LAPTM5

Column: mmc6.xlsx-Sheet1-Unnamed_8
Genes (19): HPGDS BPI GADD45A DUT DDIT4 SPINK2 MZB1 ABI3BP CAVIN2 CLEC9A GINS2 PDLIM1 RHAG STK17B AKR7L ARL4A PRKAG2 PREX2 GRAMD1B

Column: mmc6.xlsx-Sheet1-Unnamed_9
Genes (19): RBM38 NFIB RBM3 CD83 MZB1 AVP AHSP FOSB FREM1 RAB32 ERG LAT2 INSIG1 RAD51 SLC40A1 JARID2 DLK1 AMHR2 CCDC42

Column: mmc6.xlsx-Sheet1-Unnamed_10
Genes (18): DMKN C1QTNF4 SPP1 SLC24A4 CFP CTSG PKLR CALR LAG3 NEIL3 S100A10 MME FCER1A CD69 ARHGAP6 CPXM1 CSF3R EEF2

Column: mmc6.xlsx-Sheet1-Unnamed_11
Genes (19): ABHD4 HLF PRSS57 CDKN1A NFIL3 JAML BLNK RAN SPNS3 S100A6 FOS STARD4 GADD45G CNRIP1 EMP2 TYMS ADAM19 CD1D AZU1

Column: mmc6.xlsx-Sheet1-Unnamed_12
Genes (18): GLIS3 CSNK1E LMNA DHFR CSF2RB SOD2 CASP1 CITED2 SPNS3 ELANE GALNT14 SPAG17 KLF2 DUSP1 KLF1 S100P ENO1 RASD1

Column: mmc6.xlsx-Sheet1-Unnamed_13
Genes (18): IGLL1 MPIG6B CKS2 CCDC6 ATF3 APOC1 B3GNT5 TNFRSF1B CDK6 PRTN3 TNFRSF4 TAMALIN GRB2 MSRB3 ARHGAP21 CD83 HMGA2 MCM10

Column: mmc6.xlsx-Sheet1-Unnamed_14
Genes (19): EPPK1 SLC41A2 RHOH STAB1 BRCA1 RHOB C19orf38 RABGEF1 HMGB2 CMPK1 CCR7 PROM1 DHRS9 IRGQ CST7 AOAH ABCA13 BIRC3 KCNH2

Column: mmc6.xlsx-Sheet1-Unnamed_15
Genes (20): ZNF521 CA2 P2RX5 HSPD1 FCN2 KIFC1 CXCL2 CDH7 MAGED1 SOAT1 FCMR VEGFA SRGN GMPR HLF CSRNP1 PPP1CB JARID2 FOXO1 ATF3

Column: mmc6.xlsx-Sheet1-Unnamed_16
Genes (18): LAPTM4B HSP90AA1 YPEL5 NPR3 FAM178B RGS18 SLC12A6 SLC24A3 RNASE3 C14orf119 TOM1 TCEAL2 NR4A1 TIE1 SLC2A3 DUSP1 CD22 NFKBID

Column: mmc6.xlsx-Sheet1-Unnamed_17
Genes (20): NDUFB3 ARHGAP20 SLC25A27 FAM89A TNFAIP3 SKIL VWF MTCH1 GSDME DUSP2 PLIN2 SMIM24 APBB2 NR4A2 HLA-DMB OSCAR MFAP4 DEK RNF130 SLPI

Column: mmc6.xlsx-Sheet1-Unnamed_18
Genes (20): ARHGAP31 MAP3K3 H2AZ1 DIPK1B MSRB3 ACSM1 HSPA1B OSCAR GPAT3 UMODL1 COL23A1 REXO2 DUSP6 B4GALT1 LRRFIP1 S100A10 RAI14 CIP2A FERMT3 HIF3A

Column: mmc6.xlsx-Sheet1-Unnamed_19
Genes (19): IL7R CLEC9A MINPP1 ISYNA1 ACAT2 PDZK1IP1 DES SH3BP5 IGFBP2 TFR2 HMGA2 SOCS2 RPS6 EEF1G PADI4 TSPYL2 CNTN1 RAB44 SLC44A1

Column: mmc6.xlsx-Sheet1-Unnamed_20
Genes (17): GATA3 DDX5 WASHC1 ALDH1A1 WARS1 TFR2 ALOX12 SLC2A3 SELENBP1 ETV3 HSP90B1 CNTNAP2 NEK2 ANKRD28 MS4A3 OXT MDK

Column: mmc6.xlsx-Sheet1-Unnamed_21
Genes (19): CST7 MLF1 CDK2AP1 TSPOAP1 EPCAM SOAT1 NAP1L1 PCDH17 FOXM1 DRC11 DIPK1B FOS ARRDC2 ZBTB16 KCNK17 PKIA LGALSL EPPK1 ACOX2

Column: mmc6.xlsx-Sheet1-Unnamed_22
Genes (20): TOM1 HES1 IRF1 CPXM1 LAPTM4B KCND1 SUB1 FOSB PLD1 IGLL1 POLQ GADD45B SOX5 FXYD6 HOMER3 NIBAN3 MAP2K1 CAVIN2 ST6GAL2 PLIN2

Column: mmc6.xlsx-Sheet1-Unnamed_23
Genes (20): TYROBP SV2C CCNH NUCB2 ELF1 NOP58 TGM2 CAPG FTH1 ITGB3 SLC45A3 HOXA9 HLA-DRB1 CDC25C SH3GL2 ANKRD18A CLMN ANK3 RPL9 ARHGAP26

Column: mmc6.xlsx-Sheet1-Unnamed_24
Genes (19): KLF6 SLC8A3 CD1D LIMCH1 KLF3 TRH FYB1 RBM39 GP1BA CALR CDC6 CDH1 ANXA3 GABARAP HOPX B4GALT1 CYTL1 SHE SH2D3C

Column: mmc6.xlsx-Sheet1-Unnamed_25
Genes (20): TPR SHD ZBTB21 TTF1 EGFL7 PRSS2 GADD45B NCF1 DUSP4 MITF ADD2 DEPDC1 NR4A1 NTSR1 AREG PPFIBP1 CYRIA MAP3K8 PTGS1 HOXB5

Column: mmc6.xlsx-Sheet1-Unnamed_26
Genes (18): PECAM1 SPON2 CLNK ST3GAL1 H1-0 CAT GFI1B IGFBP7 JMJD1C SPAG17 KBTBD11 C19orf38 MYBL2 PTGS2 RPL34 ABCC4 CD55 FCMR

Column: mmc6.xlsx-Sheet1-Unnamed_27
Genes (20): EGR1 GATA1 CDKN1A GPR35 MAP9 PLPPR3 MFAP2 ID2 RASGRP3 H3-3B HEMGN CPA3 SERBP1 HMGB2 TSC22D3 RASSF6 CEACAM1 EBF1 GASK1B FNIP1

Column: mmc6.xlsx-Sheet1-Unnamed_28
Genes (19): IGSF6 CRHBP PNN EMCN PIK3R5 BAG3 LPO MOB1B CYTH4 RRAS CDH7 ABTB2 CRYGD CDCA3 APP GPT PER1 HERPUD1 CXCL8

Column: mmc6.xlsx-Sheet1-Unnamed_29
Genes (19): DGKH TMEM200A CAST NRBP2 NKX2-3 ZNF521 ABI3 MIDN H2AC6 EMID1 CFD EMCN MPL C1QBP MXD1 CLEC12A CTSA TLCD4 LYPD3

Column: mmc6.xlsx-Sheet1-Unnamed_30
Genes (19): STX3 ATG16L2 RAD54L TRPC6 LCN10 CRHBP STX1A SRSF7 TFRC ITGA2 CSF3R KCNK5 MEFV STC1 MPO DPYSL3 CLDN7 H2BC4 HPGDS

Column: mmc6.xlsx-Sheet1-Unnamed_31
Genes (18): MAGI2 CD74 ADA2 TFPI FLT1 UROD CAVIN2 ANGPT2 PEBP1 SLC9A9 DENND1B HSPA5 SDHD FCGR1A CYFIP2 UBXN11 CCT8 SERTAD2

Column: mmc6.xlsx-Sheet1-Unnamed_32
Genes (20): EPB42 SRGN PRPF40A CAVIN1 MEF2D CASP1 PBX1 CYGB NRG1 TSPOAP1 TMEM200A RBPMS IFIT2 DUSP1 IDS NIBAN3 PRRT4 EMP1 TMEM97 CDK2AP1

Column: mmc6.xlsx-Sheet1-Unnamed_33
Genes (19): SPP1 HLA-DRA MORC4 GPX1 TENT5C CEBPA NTRK1 ITM2C CAST RILPL2 IFIT3 SERPINB10 CD52 STX1A GPSM1 SPTBN2 PARPBP H1-2 LTBP1

Column: mmc6.xlsx-Sheet1-Unnamed_34
Genes (18): SATB1 HTRA3 INSIG1 ISYNA1 PFKFB3 FXYD6 GUCY1B1 MICAL2 PTPRC RFESD KIF23 FBLN5 FAM117A SH3BP5 EREG CORO2A EMCN PIK3R5

Column: mmc6.xlsx-Sheet1-Unnamed_35
Genes (19): PTGES3 OSER1 STK17B HLA-DOA LTBP1 LAPTM4B H2AC8 CSTA PLAUR DLGAP2 SERPING1 FBXO43 STMN1 JUN NAALAD2 ANK1 SELENOM SMPDL3A CLMN

Column: mmc6.xlsx-Sheet1-Unnamed_36
Genes (19): NREP FCN2 FNDC3A HLA-E SMIM3 JUNB TAPBP CORO1A ABCA1 IGLL1 SELENOP FECH RSL24D1 SEMA3C FBLN5 LYST IDH1 PHACTR1 NLRP12

Column: mmc6.xlsx-Sheet1-Unnamed_37
Genes (20): HLA-C SH3TC1 CLEC4D ARPP21 MKI67 KLF2 ETV3 MTSS1 MFAP4 DENND4A EGFL7 FHIP1A PECAM1 TUBB1 GSTM2 XRN2 LDHB GPAT3 MNDA NFIA

Column: mmc6.xlsx-Sheet1-Unnamed_38
Genes (19): B4GALT5 HSPA1A LILRB2 RAMP1 IL2RA SLC12A6 BTF3L4 IFNGR1 MPC2 GAB2 KLF4 SAT1 HES6 VAPA ESYT2 TCIRG1 UMODL1 CTSC NUCB2

Column: mmc6.xlsx-Sheet1-Unnamed_39
Genes (20): SKAP1 PCBP3 PTH2R TMEM154 TC2N PREX2 FCRL1 MYL9 BIRC7 KLF6 ZNF703 PHGDH ETS2 FCMR FBXO7 NDRG1 HSPA1B PNISR CENPW ITM2C

Column: mmc6.xlsx-Sheet1-Unnamed_40
Genes (18): JUND MYC HSP90AB1 SERPING1 EHD2 SAT1 S100A9 MCL1 P2RY2 PCDH9 HLA-DRA TNFRSF19 SP140 KDM6B SEPTIN5 ARHGAP26 SMC2 PTGER4

Column: mmc6.xlsx-Sheet1-Unnamed_41
Genes (19): SERPINB1 RUNDC3B CXCL10 FBRS TXNIP CNMD VPS37B HOXA10 MIDN CEBPD TLE1 APOL4 LXN FEN1 EMID1 NEDD9 HLA-DRB5 IFITM2 MMP11

Column: mmc6.xlsx-Sheet1-Unnamed_42
Genes (18): CFP LIMCH1 SDE2 NCF1 MSMO1 PSAP UBXN4 TGFBI HGF DDAH2 HLA-DRB1 SCPEP1 FOCAD PLXDC2 UNG HBD CHMP1B HOXA10

Column: mmc6.xlsx-Sheet1-Unnamed_43
Genes (18): AVP SASH3 TCEAL2 HLA-DQA1 JUP CRHBP ANP32B SDF2L1 RAP1B IL5RA SKA1 DRC11 PRKAG2 ACVR1 RBPJ TMOD1 ROBO3 ITGA9

Column: mmc6.xlsx-Sheet1-Unnamed_44
Genes (19): NEK6 PID1 PCDH9 CCNL1 AFDN MEIS1 EPPK1 C1QTNF4 LGMN HLA-DQB1 USP24 SLC39A8 HLA-DPA1 GTPBP1 VPREB1 SEPTIN6 PCM1 CLEC5A HGF

Column: mmc6.xlsx-Sheet1-Unnamed_45
Genes (18): HPGDS HLA-DMA SLC24A4 TRPM2 SRGN PMAIP1 MED12L NR4A3 TMED2 PFKFB3 MECOM CD79B S100A6 PYGM HEXB ROBO4 SMIM24 CEBPA

Column: mmc6.xlsx-Sheet1-Unnamed_46
Genes (20): MEFV TAMALIN LCP1 LGALS1 HLA-DQB1 SLC43A2 STAR MLLT3 KIF21A HEXB NPDC1 ATP8B4 SKA3 HBD PPP1R15A CELSR1 FOXO1 GCSAML HLA-DPA1 ALS2CL

Column: mmc6.xlsx-Sheet1-Unnamed_47
Genes (20): NEGR1 GBP4 HLA-DPB1 CDK15 THBS4 G0S2 CD200 LYSMD2 TPT1 PTAFR ARMH1 BMP6 HNRNPDL EPHX2 TADA1 ETV3 BEX5 PSMA2 SECTM1 IMPDH1

Column: mmc6.xlsx-Sheet1-Unnamed_48
Genes (20): MME CDKN1A SEMA4C MYCT1 RPS18 ICMT RPL17 PTMA FLT1 UGT3A2 CD164 A4GALT CHRNB1 PRSS2 ADA GATA1 JMJD1C CTSS C1orf162 LDHB

Column: mmc6.xlsx-Sheet1-Unnamed_49
Genes (16): SAT1 LSR GATA2 RPS12 RNF130 COL24A1 HPGD PGAM1 PRSS57 SH3BP2 MBOAT7 HLA-DOB BAHCC1 WARS1 ATP5IF1 PARP1

Column: mmc6.xlsx-Sheet1-Unnamed_50
Genes (18): HOPX NDFIP2 FNDC3B AMPD2 CIMAP1B SHKBP1 SPNS2 ZBTB20 HMGA2 ALOX15B CEBPE CAVIN2 STOX2 MRPL17 ITGB7 SNRPD1 EZR SELENOK

Column: mmc6.xlsx-Sheet1-Unnamed_51
Genes (16): FGR ATRX SLC2A3 SLC22A4 TESC ARL4A LPCAT3 SNX21 STMN1 AGFG1 LCK KIF17 CXCL10 GATA3 DOLK GP9

Column: mmc6.xlsx-Sheet1-Unnamed_52
Genes (19): SOCS3 IGSF6 RGCC EVA1C ETS1 ELF1 RNF24 SLC38A2 DSC2 HBS1L TSPOAP1 IGF2BP2 PTPRE CRYL1 FCER1A TOMM7 LIMS1 DYNLT5 CD200

Column: mmc6.xlsx-Sheet1-Unnamed_53
Genes (17): ALAD PRUNE2 SUCLG2 BLK FCGRT MARCHF3 JUP HGF FUT4 TK1 RAB7B DSC2 SLC44A1 ITGA4 SRSF7 MFAP2 SBDS

Column: mmc6.xlsx-Sheet1-Unnamed_54
Genes (19): QKI RSU1 NR4A2 AREG TSC22D1 SPTA1 SCCPDH TCF4 CD96 SH3GL2 HSPB1 FAM107B CYTIP TNPO1 ASF1B NINJ1 MFSD2B TNFAIP3 PRKDC

Column: mmc6.xlsx-Sheet1-Unnamed_55
Genes (18): HYAL3 CCDC141 CKAP4 CASP3 ERG COL6A1 LDHA CD59 PTTG1 SLC27A2 TSC22D3 ARHGAP4 CCDC42 IMPDH2 PCGF3 NAMPT SLC75A1 DEPTOR

Column: mmc6.xlsx-Sheet1-Unnamed_56
Genes (19): CLU DDX17 ROBO1 KCNE5 IFITM3 TUBA1A SEC14L1 LSR GMNN PSAP PTPRM CREB5 IGLL1 PEBP1 PAG1 CMTM5 SELENOM PRDX2 RELT

Column: mmc6.xlsx-Sheet1-Unnamed_57
Genes (19): LMO2 MTSS2 CNST UBC MIDEAS FHL1 CRLF2 ALOX15B APEX1 FMNL3 PTPRE RRM2 MFAP2 PNPO UGT3A2 UHRF1 RPL30 MGAT1 DNM3

Column: mmc6.xlsx-Sheet1-Unnamed_58
Genes (18): GPAT3 UBAC1 YPEL5 CEMIP2 JCAD PEAK1 IL2RG OIP5 SELENOP COL2A1 GDI2 PDE10A CXCR2 ZBTB16 MYB ICA1 ANXA1 RBPJ

Column: mmc6.xlsx-Sheet1-Unnamed_59
Genes (18): PRDX3 HOOK1 PHGDH ANGPT1 ZFP36 LUC7L3 SYNJ2 STAP1 ARHGEF2 CTSS STAM SLC5A5 PRXL2C STXBP6 HDAC4 MSRB3 CDKN1A PRSS2

Column: mmc6.xlsx-Sheet1-Unnamed_60
Genes (18): HAL HRH2 INHBA TEK FREM1 TAF1D USP22 INTS6 SGO1 KLF4 CTSG DNAJB9 KRT18 NINJ1 NDUFS5 SLC27A6 CLEC2D HIGD1A

Column: mmc6.xlsx-Sheet1-Unnamed_61
Genes (17): FIGN FGD5 SLC2A5 ID2 CTTN ATP2A2 CBX5 PGAP4 RPL12 IFNGR1 ARL4C MPDZ MRC2 LIMCH1 PPIF DPYSL3 MEF2C

Column: mmc6.xlsx-Sheet1-Unnamed_62
Genes (18): SOCS2 ID3 CLMB PDE4A NPDC1 IFIT1 CLCN1 PHKA1 HSPA8 CASP2 CDK1 EPHX2 RALA MT1X HSD3B7 NME8 NAMPT SEPTIN6

Column: mmc6.xlsx-Sheet1-Unnamed_63
Genes (15): UBXN10 CD53 TYMP ANKRD28 TIMP3 MYL9 IFIT3 MACROH2A1 GRN SLITRK4 GSKIP TUBB4B DDIT3 ANTXR2 HADHA

Column: mmc6.xlsx-Sheet1-Unnamed_64
Genes (16): KLF6 DNAJC6 BIN2 SLC2A5 RIPOR3 TP53I11 EIF4EBP3 ACE NCAPG EBF4 PCBD1 U2SURP CDC42EP3 THSD7A GNA15 STRADB

Column: mmc6.xlsx-Sheet1-Unnamed_65
Genes (17): VIM MPZL3 F2RL3 TCEAL4 SOCS1 TMEM14C SERPING1 FOXO3 MYO9B RHEX MT-ND6 SMARCD3 YWHAH YTHDC1 CYRIA ADGRG6 TESC

Column: mmc6.xlsx-Sheet1-Unnamed_66
Genes (18): NDN TESPA1 PTPRJ FFAR2 TPM4 PRDX3 ARHGEF10L MYO1E GATA1 SRGN DSCC1 ELN FGFR1 RHOB HES6 PPP1R27 NHERF1 MEIS1

Column: mmc6.xlsx-Sheet1-Unnamed_67
Genes (19): GSN SMOX CD44 GPCPD1 BRI3BP ELANE ANK3 MBNL1 TLR4 SLC38A1 ADRA2A OGFR CACNB2 CCL3L1 TENT5A ELOVL6 PPTC7 EIF3H TOM1L1

Column: mmc6.xlsx-Sheet1-Unnamed_68
Genes (19): NEDD9 JDP2 ATP8B4 LY9 CALM2 DMD ITM2A MAFF GYG1 KBTBD11 RIPOR3 GAD1 CLEC11A C21orf91 CREM FTH1 MRPL53 YWHAB LAG3

Column: mmc6.xlsx-Sheet1-Unnamed_69
Genes (19): SHKBP1 SAT1 SH3RF1 CD164 HLA-DRB5 PERP MAFB TUBA1A MYO1F CDCA7 TPGS2 MZB1 AHNAK DPEP1 UBE2T COL9A3 VAT1 CALN1 ITGB7

Column: mmc6.xlsx-Sheet1-Unnamed_70
Genes (17): ASAH1 MPZL2 SNX9 NLRC3 NOP16 EGR1 EPB41L1 MYO1F DLK1 CELF2 RAB3IL1 ACY3 ANXA2 RGL2 OASL PIM1 SH3RF1

Column: mmc6.xlsx-Sheet1-Unnamed_71
Genes (15): SMIM3 STX3 CELF2 ARGLU1 NRIP1 HSD17B14 ERG28 EAF2 CEBPE SH3BP5 MFAP4 HAUS4 FIGN SLC7A5 CDC42EP4

Column: mmc6.xlsx-Sheet1-Unnamed_72
Genes (17): FKBP10 PLSCR1 AZU1 EIF5 TMEM33 SLC6A6 ACY3 SLC2A3 MECOM FKBP9 TXNL1 ZSWIM6 QKI STX16 PKIG IL33R IL10RA

Column: mmc6.xlsx-Sheet1-Unnamed_73
Genes (17): CTNNBL1 TMEM140 TNF SPARC YBX3 MIDN SYTL4 DLG4 HSPA1B IL1B DNAJA4 FOSL2 EID1 POLR3K OGFR PTPRD SOD1

Column: mmc6.xlsx-Sheet1-Unnamed_74
Genes (19): HOXA9 SIK1 EMP1 ADAMTS14 TUBA1A SAMD4A CSF1 SHTN1 CPT1C DAD1 DUSP5 SLC15A2 ARMH1 ARLN CSRP1 IL10RA HACD3 FTH1 TNFAIP3

Column: mmc6.xlsx-Sheet1-Unnamed_75
Genes (17): TUBA1A ADNP MEST SPINK2 GASK1B COLGALT2 FTH1 LGALS12 NPM1 NASP TPST1 RABGEF1 DNAJB1 ZNF394 ASAH1 SMIM10 CAVIN1

Column: mmc6.xlsx-Sheet1-Unnamed_76
Genes (19): CAMK2D MDK MALT1 EIF3A CHD2 TSC2 MROH6 E2F8 PRKCQ DDAH2 MCF2L ALDH1A1 MTCH1 TIPARP LILRB2 GADD45G TAMALIN MX1 CALN1

Column: mmc6.xlsx-Sheet1-Unnamed_77
Genes (17): CTSO ITGA9 SMOX TMEM130 PLD4 CEBPA GLRX RCSD1 ARFIP1 H1-10 CLEC5A NR4A1 TFRC TSPAN15 MYCN FMNL1 EDF1

Column: mmc6.xlsx-Sheet1-Unnamed_78
Genes (19): NCF1 TPM1 PTPRCAP PCNX1 GPC2 TNFSF10 CHST11 TSPAN3 GSTM5 MXD1 ATP2B1 ZNF804B SRGAP1 DDIAS ARV1 TAPT1 MEST TMEM8B CDK6

Column: mmc6.xlsx-Sheet1-Unnamed_79
Genes (18): ATP6V0A2 PHLDB1 RILPL2 SDK2 RAPGEF3 R3HDM4 TBC1D12 TTC19 RBX1 NPC2 TPM4 PRG2 SLC25A21 EBPL IL17RA TTC7A GEMIN6 ACE

Column: mmc6.xlsx-Sheet1-Unnamed_80
Genes (18): POLD4 PIK3IP1 UBC NPW IL24 MAGED1 SLC10A5 CLEC4G SYT1 SMG1 ATXN7L1 ATF4 RTL8B SACK1D CRYM UBE2C SAT1 CYB5R3

Column: mmc6.xlsx-Sheet1-Unnamed_81
Genes (19): EHD2 SH3RF1 MAPK1IP1L SMIM1 CYBB EVI2B ADAM19 PDE1C EHD3 CFH C18orf32 HIVEP2 NPW PBXIP1 RGCC SERTAD2 SCCPDH MN1 EEF1E1

Column: mmc6.xlsx-Sheet1-Unnamed_82
Genes (19): PRTN3 MIMS2 CASP9 PLEK MAP2K1 LRRC26 MTARC1 CHKA CLIC2 CEBPB MPIG6B KRT18 HIF1A PSME1 DHRS9 TPT1 MRPL27 OSBP2 KLHL3

Column: mmc6.xlsx-Sheet1-Unnamed_83
Genes (19): SLC2A3 LILRA6 GNB4 RAB7B SCP2 MRFAP1L1 CLIP2 RASAL2 HNRNPF MANF COL9A2 KIF21B KBTBD8 EBPL RFX8 MMP28 ITM2B GRTP1 MGLL

Column: mmc6.xlsx-Sheet1-Unnamed_84
Genes (17): NUCLEOLIN MSI2 MGST1 SLC6A6 ACE RARRES2 SLC38A5 ID2 GPCPD1 VSIR ARRDC2 LOX FOSL1 GPI COMMD6 SMARCA5 ZNF555

Column: mmc6.xlsx-Sheet1-Unnamed_85
Genes (18): GNAI1 GJA9 GPR150 TCN2 PLAC8 ACHE ADA SSBP3 RIMKLB PNP DPP4 RHOQ CSF1R FOXO3 NPTN FABP5 UCHL1 CLU

Column: mmc6.xlsx-Sheet1-Unnamed_86
Genes (18): MBOAT2 RASSF6 SAMSN1 ZBTB7B AOAH YEATS4 PSMB7 AMHR2 C19orf81 CEACAM4 FOS HYOU1 ARHGEF17 HPGDS PLPP3 MCM7 FUT7 SH3BP2

Column: mmc6.xlsx-Sheet1-Unnamed_87
Genes (17): SLC22A15 CD38 PRKCD SMC4 APBB2 PCLAF BEX1 PRF1 CXCL16 PHLDB1 ITGB1 HTR1F PROCR SERPINB1 PELI2 ANXA3 SDF2L1

Column: mmc6.xlsx-Sheet1-Unnamed_88
Genes (17): CD40 TUBA4A HSDL2 HDAC2 BTBD6 PFKFB3 ERCC6L ZFP36L1 YPEL2 SRGN TGFBRAP1 LAPTM4A SOCS1 RPL13 SLC30A4 ST8SIA6 SMARCD3

Column: mmc6.xlsx-Sheet1-Unnamed_89
Genes (17): NAA20 EPOR ANKRD28 SETBP1 EVI2B LGR6 RPS5 FLI1 LYZ NR4A3 MT-ND6 ZBTB7B RGS1 ITGA4 IL10RA PLD4 LAG3

Column: mmc6.xlsx-Sheet1-Unnamed_90
Genes (15): CGREF1 SAT2 TNFRSF25 PROS1 LRRC32 KIF18B EIF1 IRAK2 COMMD7 MYADM LAIR1 MYO9B SRP14 CLEC3B SNX24

Column: mmc6.xlsx-Sheet1-Unnamed_91
Genes (17): PDZK1IP1 GPR141 LRRC25 RNF125 SYPL1 SLC43A2 ID3 RANBP9 CDK6 GNPDA1 RAD51AP1 SETD7 CD81 MAPKAP1 OAT CSF1 SHISA2

Column: mmc6.xlsx-Sheet1-Unnamed_92
Genes (18): PAG1 KCNK17 FHL1 TNFAIP6 FANCL CMTM8 NBL1 LILRB3 SERPINB1 MEX3B MIDN GAPDH PELI1 AFF2 VNN2 MTMR10 ZBTB43 SERPINB6

Column: mmc6.xlsx-Sheet1-Unnamed_93
Genes (16): IL10RB GSAP CES4A ASF1A CCT6A CCND2 ATP6V0E1 PDRG1 HADHB MEF2C PROCR VCL GAB2 CDK2AP1 CIRBP SCML4

Column: mmc6.xlsx-Sheet1-Unnamed_94
Genes (18): EFNB2 ELOVL5 F13A1 TLE1 CADPS2 MEX3C ENO1 MANSC1 GADD45B JCHAIN VIM PLVAP MBD2 RBPMS SKIL DHCR7 KEL TMEM52B

Column: mmc6.xlsx-Sheet1-Unnamed_95
Genes (18): PLK3 UQCRC2 ITGAL ETV6 NREP LILRB3 CHD9 CPA3 PDIA4 RGCC HMGA1 C1GALT1C1 MDK MFSD2A ICAM3 SPX HMBS CREBRF

Column: mmc6.xlsx-Sheet1-Unnamed_96
Genes (18): KIFC3 COTL1 CDKN2D TIMM10 GNAI2 CEACAM4 SIK3 IL13RA1 S100A4 CALR TRO IL12RB2 TPT1 AK6 CEACAM21 CHEK1 UBALD2 UBE2D1

Column: mmc6.xlsx-Sheet1-Unnamed_97
Genes (18): HNRNPH1 SLC25A15 MED13L SOCS2 NOD2 HLA-E JUNB DDIT4 UROD STX3 THY1 SLC40A1 DHRS3 AHCY TRIM24 FCER1A MT-ND1 CCNB1

Column: mmc6.xlsx-Sheet1-Unnamed_98
Genes (18): THRB LEF1 C1orf21 IER2 LAT2 G3BP1 MDH1 ARL5C TMEM163 CHPT1 EEF2 ACSS1 VEGFA ZNF106 DNM3 LYZ TRIP6 RAB27B

Column: mmc6.xlsx-Sheet1-Unnamed_99
Genes (16): LGALS2 SUCLG2 SLA2 ITGA9 PPP1R18 ZFP36L2 RAD51C RBPMS ADAM8 MT-ND2 PCNA ALAS2 SLC71A1 ANKRD28 SEMA3C MYL4

Column: mmc6.xlsx-Sheet1-Unnamed_100
Genes (19): DDX47 CARD11 ACOX2 NAP1L1 SOWAHC SEC14L2 RIPK2 ADGRE5 MTURN NLRP3 ASCL2 GABARAPL1 ZBTB16 CSE1L LSM4 GUCY1A1 HOPX CCDC184 ENO1

Column: mmc6.xlsx-Sheet1-Unnamed_101
Genes (18): MYO10 LRRC25 HAL SIGLEC14 KCNJ16 CFD SUV39H2 SELENOM TUFM DPYSL3 WFDC1 DNAJB1 MKNK2 ENG ARRDC3 THSD7A S100Z JPH4

Column: mmc6.xlsx-Sheet1-Unnamed_102
Genes (19): UCHL1 JUNB NUF2 SYTL2 ZAP70 MINPP1 IRAK3 TPD52L2 KLF2 HTRA3 DIAPH2 UGT3A2 DKK1 TMEM107 ANXA3 ZFP36L2 SMIM24 ZNF704 TNNT1

Column: mmc6.xlsx-Sheet1-Unnamed_103
Genes (19): PRKCH TNFRSF12A PCCB VAT1 FOSL2 PLK3 TMBIM1 PRKAB1 RPL9 SCN3A BST2 SMIM3 XBP1 UBE2N SOX4 PARD3 CXCL8 FLT1 METTL18

Column: mmc6.xlsx-Sheet1-Unnamed_104
Genes (18): MAP3K6 TNFRSF1B MYL6 LRP3 ZNF791 PRDX4 SEPTIN1 PAICS JUND DUSP3 GNL3 GRAMD1A CHST7 FHL2 HBQ1 ABHD16A SMAD3 CFH

Column: mmc6.xlsx-Sheet1-Unnamed_105
Genes (18): ARHGAP45 PPA2 CD9 FOSB MYL9 ADA CTTNBP2 OTUD1 PRKCD FAM124B ANXA3 TESPA1 STK10 LILRB1 BEX3 ERO1B DFFB ACTG1

Column: mmc6.xlsx-Sheet1-Unnamed_106
Genes (19): HBB CEACAM4 CD200 CTSA RELB ANGPT1 AREG GNG10 PNMT TBC1D12 ANKDD1A ESD MGST1 DTD1 LPAR5 ODC1 LILRB2 PTBP2 NOP53

Column: mmc6.xlsx-Sheet1-Unnamed_107
Genes (16): SUSD1 RPS24 RNF130 FRMD4A MXD1 TGOLN2 MYCBP MPP1 CEBPZ FPGT-TNNI3K EMP3 NFIB SHANK3 NOD2 EAF2 UBR4

Column: mmc6.xlsx-Sheet1-Unnamed_108
Genes (18): MLXIP ITPKA FLOT1 PIK3CG KMT2C STON2 PPP1R15A MRPL3 JAML SPTBN2 GRN CCT3 SLC10A4 RPS13 TNFRSF12A RGS1 BSPRY CDK4

Column: mmc6.xlsx-Sheet1-Unnamed_109
Genes (19): MVP DDX39A STX11 PRKACB PRR11 RBP7 NFKB1 FTL MPST RFLNB IMPDH2 DOK5 CYYR1 CXADR PPFIBP2 ALDH1A1 ENTPD1 KIF17 SIGLEC15

Column: mmc6.xlsx-Sheet1-Unnamed_110
Genes (18): TPM3 SKAP1 PLAUR MFSD2B EHD4 CD74 SLC17A9 TAGLN2 RIOK2 IGFBP7 SDCBP SIK3 RRAS ASB9 ZEB2 IL21R MYADM BIN1

Column: mmc6.xlsx-Sheet1-Unnamed_111
Genes (18): SRP72 ADD3 IGSF8 MTCH2 PKIG NOTCH4 RPS4X CD84 MAPK12 CHRM3 UBE2H NOL4L GP1BB ALKAL2 FMOD MSRB2 RPS9 AOAH

Column: mmc6.xlsx-Sheet1-Unnamed_112
Genes (16): BRIX1 FDFT1 PDZD8 PLEK STC1 ATG16L1 PHF12 PLEKHG1 PIWIL4 EMILIN2 AVP ENPP5 BAALC SCPEP1 VPREB1 NPDC1

Column: mmc6.xlsx-Sheet1-Unnamed_113
Genes (17): ACTG1 DGAT2 ZNF267 NIBAN1 ITGA3 CST3 CSGALNACT1 ITGA2B UMODL1 HOXB3 TEX30 XBP1 MSI2 YPEL5 MCOLN3 BSPRY MLF1

Column: mmc6.xlsx-Sheet1-Unnamed_114
Genes (15): LYST FFAR2 CRTC2 C5AR1 FGF13 CBX2 TMEM170B BCKDHA COL6A2 RMI2 CFAP210 MCM3 ID1 MEF2A FCER1A

Column: mmc6.xlsx-Sheet1-Unnamed_115
Genes (18): RNASE4 CKAP4 PPP1R16B ITPR3 SREK1 IMPA2 CEBPB HELB KIF15 TNFRSF11A CEBPA NKAIN2 RAB44 GATA2 FLT4 VMP1 LILRB1 PAFAH1B1

Column: mmc6.xlsx-Sheet1-Unnamed_116
Genes (16): STAB1 PNP SELP SERP1 UBP1 SCN3A TNFSF8 GATA2 TBC1D8 ZBED3 FAM3C TNFRSF1B CCN3 MXD1 MRPL13 PDHB

Column: mmc6.xlsx-Sheet1-Unnamed_117
Genes (16): VPREB3 CPNE1 PLD2 JUP ZBTB8A TP53RK ARHGEF26 HIPK1 ZMYND15 TRIM8 ARHGAP24 LGALS3BP PDLIM1 CCT7 SELENOM TIE1

Column: mmc6.xlsx-Sheet1-Unnamed_118
Genes (17): PPP1R10 FLT3 CERS6 SMOX BSDC1 CFI TSC22D3 MMRN1 PPFIBP2 SLC40A1 MTUS1 SOCS3 TRH ASB9 DUSP1 PIM3 UBE2V2

Column: mmc6.xlsx-Sheet1-Unnamed_119
Genes (17): ZC3HAV1 ABCA1 ARHGAP6 MCM7 TBC1D10A C9orf40 RAVER1 KATNB1 IRAK2 ITGAV SYAP1 CLEC12A MAPRE3 H2AC18 CC2D2A NAMPT LSP1

Column: mmc6.xlsx-Sheet1-Unnamed_120
Genes (18): TCEAL2 TP53INP1 SLC7A5 SMAD1 PRDX4 TRIM11 NHSL2 FADS2 ABHD4 DENND4A NEIL1 ABCB1 DHX9 GAB2 SLC27A2 FAM32A YARS1 MGAT5

Column: mmc6.xlsx-Sheet1-Unnamed_121
Genes (17): GNAI2 GYS2 UBE2J1 PDS5A MYDGF GALNT14 MSN ABCA13 E2F7 S1PR1 RETN RNASE3 SOD2 MAPDA CPED1 BEX1 RPLP2

Column: mmc6.xlsx-Sheet1-Unnamed_122
Genes (17): MS4A7 MT-ND3 PLA2R1 TSC22D3 HSH2D ALOX5AP MPIG6B P2RY1 HP CEACAM1 BEX3 SYT1 BUB1B ITGA5 LOC102724023 SYNCRIP BSDC1

Column: mmc6.xlsx-Sheet1-Unnamed_123
Genes (15): CNMD AOAH SESN3 IDS NAA38 C1QBP RPS6KA6 MYB DRC11 BAZ2A MRPL18 EIF1 CDCA7L LDLR PICALM

Column: mmc6.xlsx-Sheet1-Unnamed_124
Genes (16): FOSL2 TUBB CX3CL1 JDP2 CXCL2 PABPC3 DYNLT1 RPL13A MAP3K11 IMP3 MARCKSL1 GMPR PPP2R3B GPR183 GADD45A RDH5

Column: mmc6.xlsx-Sheet1-Unnamed_125
Genes (17): DMKN LENG8 MGAT1 SLC23A1 TSN KCNJ9 DTX3L TMCC2 CDC27 NIP7 TMEM163 MINK1 RGS18 PMEPA1 UBE2H DNTT PTPN14

Column: mmc6.xlsx-Sheet1-Unnamed_126
Genes (15): MLH1 UPK3BL1 CYP4F2 MT-ND4L S100A8 CXXC5 PHF1 SOCS3 LIPA KLF5 RNH1 DSE ANKRD11 GIPC2 VWF

Column: mmc6.xlsx-Sheet1-Unnamed_127
Genes (17): RIOK3 SIAH2 LRR1 VAMP5 RTN1 THRB PIK3CG RAG1 CAMK2D FERMT3 CD109 MDK OLFML1 TMEM170B OAS3 BAG2 RPL3

Column: mmc6.xlsx-Sheet1-Unnamed_128
Genes (16): C1orf162 RUNX2 MRPL38 ALOX12 CRTAP CEBPD CXCR4 ZMYM2 RAN ALCAM FAM133A KRT18 CCR10 GRK2 BEX2 SGSH

Column: mmc6.xlsx-Sheet1-Unnamed_129
Genes (15): FLNA PPARD NKAIN2 SLC9A5 LMO2 HOPX RUVBL2 KIAA0930 PRKG1 LGALSL TRIM32 TNFRSF1B VAV3 CNRIP1 TRIM8

Column: mmc6.xlsx-Sheet1-Unnamed_130
Genes (16): TAMALIN RAB44 DNAH10 CTSG COL5A1 SQLE SMC1A HES1 MAN1A1 ST6GAL2 SACK1D CENPB CEP112 LYST NECTIN2 LILRA5

Column: mmc6.xlsx-Sheet1-Unnamed_131
Genes (15): TNC PRIM1 SNX15 COL6A2 IGLL1 ATIC DDIT3 GRIP1 MCM6 H6PD CXCL16 ATP11A PM20D1 SLC15A3 ITGB3

Column: mmc6.xlsx-Sheet1-Unnamed_132
Genes (16): CTNNA1 GTSE1 MAP1A IFNGR1 PABPC1 DGCR2 FCGRT PLEC RUNX1 GP1BA NFKBIZ LRCH2 BEND6 PFDN5 ST6GALNAC2 NLK

Column: mmc6.xlsx-Sheet1-Unnamed_133
Genes (13): PTGS1 GRPEL1 SLC30A3 LILRB1 PRKD2 CCDC42 USP12 CTNND1 C1orf115 HNRNPF IRAK3 ZBTB11 IGFBP7

Column: mmc6.xlsx-Sheet1-Unnamed_134
Genes (16): NIFK MYCN MMP28 RRAGD MIPOL1 HERPUD1 GTPBP1 KLF5 ABCC4 SYNE1 TNFSF13B MPP1 AKR1A1 STOML2 SH3GL3 RBM47

Column: mmc6.xlsx-Sheet1-Unnamed_135
Genes (16): CHSY1 HEMGN SAT2 MRPL19 HOPX STARD13 FAM133A RASSF3 CSE1L ZFP37 TRA2B ZC3H12A EPOR UBE2E2 ETV6 LILRA5

Column: mmc6.xlsx-Sheet1-Unnamed_136
Genes (15): EFNA4 EPRS1 TLR2 TBC1D2 BAG3 FURIN MSRB3 TYMP MID1IP1 EFHD2 CD79A INPP4B ZWINT CLEC11A HLA-DOA

Column: mmc6.xlsx-Sheet1-Unnamed_137
Genes (15): NME1 PPIF MPL ZFP36L1 APP GPR132 RHBDF1 TMEM177 GAS7 GRK2 RAB32 LRCH1 ZNF766 EIF5AL1 H3-3B

Column: mmc6.xlsx-Sheet1-Unnamed_138
Genes (17): ZFP36L2 TAMALIN GGTA1 CLEC4E RIC3 C5AR2 MYCBP2 CRISPLD2 SESN1 BCL7A USP1 ETS1 TRPC6 ISCA2 DGKA TYMS CLMB

Column: mmc6.xlsx-Sheet1-Unnamed_139
Genes (17): SOX4 TFPI COL6A2 IL1B PLXNB1 HLA-DPA1 ZFPM2 SERPINB6 NKIRAS1 RRM1 POLR3B AVP SECTM1 ESAM SLC9A9 PLEC IL6R
